Paper: PMC6879308
Gene lists read by software from the paper's tables and supplementary files (Rummagene). Names were converted to human gene symbols, whatever the organism studied; row order is not kept.

Column: v1.xml-Table_1-Unnamed_0
Genes (33): AQP1, C1QL3, CAMK2N1, CAMKK1, CBLN2, CCK, CNTN4, CRHR2, CYP19A1, ESR2, ETV1, FABP7, FEZF2, GABRE, HTR1B, HTR2A, KCND2, KCNQ5, KCNS1, MAP4, MGP, NECAB2, PCP4, PLPP4, PLS3, PVALB, SCN3B, SCUBE1, STMN1, SULF2, SV2B, SYF2, ZBTB20

Column: v1.xml-Table_3-Unnamed_0
Genes (65): ABCG4, ADAM23, ADRA1D, AQP1, ARHGDIB, ATP2A3, CABP1, CACNB2, CALB2, CALN1, CAMTA1, CBLN2, CCK, CDH4, CNTN4, CRHR1, CRHR2, CXCL14, CYP19A1, DAPK1, DCX, ESR2, FABP7, FAM163B, FNDC9, GABRB3, GAP43, GLRA3, HTR1B, HTR2A, ID2, IL1RAPL2, KCMF1, KCND2, KCTD12, KCTD20, KCTD3, KIF26B, LMO1, MAOA, MAOB, MGAT4C, MGP, NECAB2, NRXN1, NTS, PAK6, PLD1, PLPP4, PLXNC1, PRKAR1B, PTPRZ1, PVALB, QSOX1, RCAN2, SCN1A, SEPTIN12, SLC6A6, SV2B, SYF2, SYNGR3, VIP, WASF1, ZBTB20, ZEB2
